Source: Rummagene, which extracts columns of genes from supplementary tables. Genes are given as human symbols even where the study used another organism, and not in the table's order.

Genes (7): ADAMTS15 FBN2 MET MYH3 MYH8 PIEZO2 TPM2
Column: children-11-00861.nxml-Table_2-Gene

Genes (10): BICD2 CHRNG CNTNAP1 ECEL1 MAGEL2 NEB RYR1 TPM2 TTN ZC4H2
Column: children-11-00861.nxml-Table_1-Gene_Name

Genes (6): ECEL1 MYBPC1 MYH3 TNNI2 TNNT3 TPM2
Column: children-11-00861.nxml-Table_3-Prenatally_Diagnosed

Genes (7): ECEL1 MYBPC1 MYH3 PIEZO2 SYNE1 TNNT3 TPM2
Column: children-11-00861.nxml-Table_3-Gene

Paper: PMC11276416
